Paper: PMC5078799 (part 2 of 7)
Gene lists read by software from the paper's tables and supplementary files (Rummagene). Names were converted to human gene symbols, whatever the organism studied; row order is not kept.

Column: srep35815-s3.xls-miR-20a-5p_Summary-V_Genes_significantly_repressed_1_5-fold_by_miRNA_over-expression_in_HUVECs
Caption: Supplementary Excel File 2 (Dataset 2)
Genes (978): BBS1, BTBD3, RBFA, HRCT1, PRSS2, SERPINB1, AKTIP, CDC50A, RPRD2, DPP4, TLCD3A, ZBTB46, ANGPT2, MBD6, VTI1B, GALNT6, ABCA1, MTMR3, SLC35B2, OCRL, TBC1D9B, ACSF2, TAF10, CACTIN, AKAP11, GALT, DTD1, PILRB, TAOK1, GIMAP6, NTAN1, EVA1C, TRAPPC5, NIPAL3, ERGIC3, PLAGL2, ACYP2, DOP1A, ZNF669, CDKN1A, ADIRF, TEK, BMPR2, CCL14, UBA7, MRI1, MKRN1, SURF1, CTC1, TMEM127, DLL3, GALNT2, ADPRHL1, RNASE4, ZNF337, BRMS1L, NAV1, COPS7B, FABP4, MIB1, PIGS, LMO2, TMEM163, LRP8, TTI1, BSCL2, ITGA2, KAT6A, PERP, UBXN2B, GALNT11, KCNMB3, EPS8L1, DOCK8, LAMB2, ATXN1L, PDLIM1, ARSD, TMED4, ZNF133, LAMC2, PPP2R2B, SLC46A3, ATMIN, ZNF514, PLAU, IDNK, TP53I3, STC1, RBM3, LCOR, AHCYL2, GIMAP2, TSTD1, IQCK, ABLIM1, APOD, PLEK2, CYP2U1, ITFG1, TRAPPC14, SUMF2, ZNF148, BMAL1, EDEM2, MSL3, TPST2, ZSCAN31, SGIP1, IGFBP4, SYDE1, MT1F, CNTNAP3, ISG20, TMEM80, TMCC3, TMEM54, RNPS1, KCTD13, ITGA10, C2CD4B, SNX11, CSGALNACT1, IFI27L2, NUDT3, CRYL1, PLPP3, RGL2, POMT1, PCMTD1, ATN1, RGCC, SCD5, EPHA4, GATAD1, ADAM19, BOLA2, ZNF395, ANKIB1, ACCS, ZNF805, SAMD5, F11R, EP400, YEATS2, COL4A6, PIP4K2C, CDC25B, ANKRD52, DPYSL2, MATCAP1, SASH1, FGGY, ZFP64, GJA4, ACVR1B, WSB1, KLHL5, SLC9A6, DPYSL3, SPRING1, UBE2D4, KLHL7, VLDLR, RESF1, HEG1, MYADM, CAMTA1, ADAMTS1, NOP53, ZNF548, UPF2, RUSC2, WDR70, SUGP2, AIP, PON2, MCL1, PPOX, C6orf141, MRAP2, SLC39A6, PFKP, NTN4, CSTF3, HEY1, HIGD2A, TANK, DUSP8, PAF1, FBXO4, TNFSF12, CEACAM1, NANOS3, CPXM1, QNG1, CREBRF, PTPRD, IL6, CD34, RHOBTB1, TAL1, HINT2, FJX1, TMOD2, ZC2HC1A, PPP1R21, MAPK7, BMX, MEF2D, RINL, RALGAPA1, VPS9D1, DYNC2H1, LAMP1, CUBN, CALML4, ETV6, RCOR3, SQSTM1, MYL5, MSRA, TTC3, PPP2R1A, PNKD, TENT2, LRRCC1, MAP3K5, CHST14, PROS1, GAL, NAGK, IFNAR2, RHBDL2, MGAT4A, UCHL1, TSHZ1, BMERB1, CCDC25, CRIP1, ZNF423, WNK1, APOL2, ATG14, SEC16A, MOB1A, TMEM245, ST3GAL5, EFCAB14, SLC35F5, LRIG1, TLL1, PHLPP2, ARHGEF3, ANKRD9, METTL22, MMP11, PLEKHM1, RAC1, SLC25A20, LAMA4, TRIM7, ING4, NFIB, LRRC8A, R3HCC1L, PHKB, JOSD2, ABCG1, FZD4, EFNB1, QRFPR, TRPV2, CHST15, ROMO1, H2BC21, NRBP2, CMTR2, RTL8A, B4GALT5, HMOX1, SH2B3, SNAI2, CEP41, ANTXR2, NAGPA, RPL13A, TOP1MT, MARCHF3, STX6, VWF, GSDMC, ARFGEF3, GRK5, ZNF608, CCND2, FILIP1, PALD1, HAUS4, GIMAP8, MAP2K5, SSH2, CD99, PLXNA2, AIF1L, FAM222B, APAF1, MYH9, KLHL28, PKD2, PLPP6, RAB22A, FAABTP, ARHGAP12, WLS, LGALS9B, DHTKD1, GABBR2, PIK3CA, SRGAP2, CRTAC1, AGAP4, EVL, EPM2AIP1, ALDOA, PLP2, DELE1, NCOA7, SYNE3, AKR7A3, PLAC9, ZNF830, NPHP3, CALCRL, ZNF75D, NDUFAF7, PIK3IP1, KLHDC8B, BRI3, PYCARD, ARL1, TPK1, BBS2, MARVELD2, TCF7L2, RNF149, GOLGA1, CCNG2, REX1BD, ST6GALNAC3, AHNAK, SLC10A3, ANXA4, AGO2, TIMP2, NSUN5, NR1D2, TBC1D9, DNAJC24, TMEM219, ACKR3, NRDE2, NPEPPS, S1PR1, SRD5A1, RPS29, CMPK1, JKAMP, LAMTOR1, GBP2, NIN, SAC3D1, ICA1, BACE2, KLRG1, KLHL24, CYYR1, RASSF2, PRSS3, CTDSPL2, SNCAIP, ARL4A, MBTPS1, TMEM171, NAAA, LDB2, PXDN, SIGIRR, ADARB1, PKD1L1, NIBAN1, CEBPD, RNH1, EPHX4, MYO7B, HPS5, TRAFD1, ATF7IP2, MYO5C, LAMTOR2, PDE4B, BNIP2, SMG7, APOL3, TFF3, FZD6, SDHAF1, DAB2, PLEKHO2, ERMAP, S100A11, MICAL1, RAMP2, WDR55, GSTT1, ABRACL, ACSS1, AKAP13, OSTM1, LYVE1, EPOR, ECHDC2, CTSB, C1orf54, CCL2, PSEN2, LMO4, FEZ1, CHKA, CALHM5, AHNAK2, DRC4, FAM107A, ZDHHC4, CUL9, LXN, PDGFD, BTBD10, MARCKSL1, PMPCA, NCKAP5L, SOCS2, HBP1, PEDS1, LIMA1, SDCBP, LARP6, MYCN, SH3D19, CPA3, OPTN, TMEM64, SEMA4B, COMTD1, DUSP18, PFKFB3, ZNF581, CDKN2B, DACH1, RXRA, WDR54, NDRG3, TANC1, MT1H, BID, PPP2R3A, RNF10, CCNA1, KIT, OCIAD2, USP46, DRAM2, RAB6A, TTC14, SIN3B, CD55, FBXO31, IGFALS, RNF170, PPP1R16B, ZBTB4, UBR5, DHDDS, CXCL8, DENND11, RNASEL, EFNA1, HES2, DCAF6, SULF2, SIRPA, PML, PINK1, KDM2A, CREB1, CDK5RAP3, IRAK2, GDE1, APMAP, MEGF6, NLRX1, NR5A2, CCL15, SOX13, CRACDL, ETS1, KIAA1191, CHRNA5, MIMS2, NICOL1, WDR59, TBC1D22B, PLEKHG1, C6orf120, PANK3, VGLL4, CTNNBIP1, DEPP1, ZNF79, FBH1, ARID4B, QTMAN, RAPGEF5, SMAGP, PDCD7, MPZL2, SYBU, SNTB2, KIAA1671, DIDO1, ICE1, TTPAL, PSMG3, COMMD6, EIF4G3, KIAA0040, TMEM185A, ZNF512, FAM3C, PPM1F, HIF1AN, TGIF1, SIK1, TMEM208, SMAD3, IMMT, RTL8C, MAST4, ST6GAL1, BMP2, C1QTNF5, ATP2B4, CHRNA1, SAMD9L, GTF2IRD1, WASHC3, HERC1, TRIM22, SNUPN, CHST7, CARD8, MKNK2, ADAMTS9, CYB5D2, RAD23A, ENOSF1, B3GALT6, ATP6V1D, MTX1, USP16, HOXB7, ADGRG6, LIFR, MFSD6, AGO1, BTN3A2, JAK2, PNMA2, FLOT1, PPP1R13B, PHACTR2, HES1, RAB11FIP5, SNX17, GIPC1, PDK3, ZNF763, TNS3, CYSTM1, TTC17, CRY2, CELF2, AVEN, SYNC, CD59, JAG1, LHX6, SH3PXD2A, FRMD4B, CCNY, MORF4L1, DCPS, KIF3C, MEAF6, PCBD1, ZSCAN16, NBEAL2, CMBL, POMT2, DNAJC14, ME3, BCL2L2, FZD8, DEDD, CD163L1, PRTFDC1, TRIM47, SMPDL3A, CROT, TSR3, PARD6A, MEGF9, ZNF189, AOPEP, ZFYVE19, ATP5F1E, ADCY4, KPNA3, LFNG, ITPR3, PPP2R2A, TCF4, NPAS2, RIPK1, FAM50B, SUOX, CXCL6, ATP5IF1, CERT1, BACC1, CMTM6, RFX5, NDUFAF5, TSC22D3, ATL1, CXCR4, PLA2G4C, USP6NL, DHPS, ADGRF5, PCDHGB6, CHCHD5, GDPD5, CBFB, ARRB1, SERPIND1, KIF1C, ANKS1A, GPC5, SHROOM4, ANKRD20A1, TNRC6B, WDR26, APLP2, PRRT3, TRAPPC6A, RABGAP1, HABP4, BBS9, SPATA18, WDR46, NFKBIZ, TPRG1L, ASMTL, C1orf115, FOXJ3, HSPA12B, SCN3B, RASGRP3, RYBP, SCARB2, EPAS1, CFI, PGS1, CYB561D1, XRN1, KCTD18, PKN2, SLC25A51, TP53INP1, RGS19, GNPDA2, CLBA1, APOBEC3F, GET1, RHOJ, LRBA, AR, RERE, ELMO1, SCARA3, SUSD1, PTPN4, ARHGEF7, PIGC, SVIL, FBXL3, TDRD1, F2RL3, CC2D1B, TMEM267, UBE3C, MANSC1, DYRK4, ZNF835, MSL1, TBC1D20, ZSWIM3, CCDC178, CNTRL, DENND3, MBLAC1, FMNL3, GLB1, P3H4, SLC2A3, NRIP3, SMARCC2, UBE3B, ABLIM3, TNFAIP1, TOMM40L, FYCO1, UBAP1, MTF1, FCAR, SPATA20, PGAP1, UBQLN4, C1RL, MALL, FICD, TBC1D8, ZSCAN18, ZNF772, GIMAP5, FOXF1, TNFSF10, IFNAR1, ASAP2, OAF, KCNMB2, ANKRD1, RGL1, ARHGAP23, WDFY4, ZFYVE26, TFPT, CYTH1, PPIC, DBNDD2, MYLIP, ZBED3, AIG1, GOLGA3, RPL32, C2CD2, SLC40A1, KLF13, SP100, MAP3K4, RGS7BP, CYTH2, KLF2, CNOT6, VEGFB, PHYKPL, ZBTB47, MFSD11, SLC25A6, ENPP4, ARHGAP24, SKA2, ADIPOR1, INTS14, PGF, POPDC1, PODXL, MAP3K7CL, PHLDA1, ARMH3, RHBDD2, ACAD8, NAALADL1, GIMAP7, CALHM2, OR5M8, SUSD6, ATG7, ZNF33B, LYRM4, ZNF91, URGCP, CAV1, MED24, TANGO2, PRRG4, SYT15, TRIM21, PYROXD2, MTA2, MYL9, MGST2, MED12, LDLRAD3, BNIP3L, PURB, PFN2, BTBD6, DAAM1, MTMR11, UQCRC1, TNFRSF10B, LANCL1, SLC22A23, MEF2C, NREP, TSEN34, FRYL, TM2D3, COL18A1, KCNK6, TNPO3, ASGR1, MCMDC2, SGPL1, DYNLT5, COX7A2L, UQCRC2, ACD, ANO6, COQ6, DAP, ASXL2, GLS, TMEM204, ANKRA2, CYBRD1, PCDH12, MRPL43, GOLPH3L, GON4L, WDR37, SELE, KCTD21, CHRNB1, TTYH3, MAP4K4, CRELD1, PTPRM, LHPP, MTMR14, RPL36, DMTN, PTGFRN, GIMAP1, RAB38, NAB1, ABCA6, TIPE1, ZNF3, MTUS1, CASP7, POGLUT1, NKIRAS1, TBC1D2, GTF2IRD2B, TM2D2, FAM110D, ATG16L1, CCDC28B, MAP3K2, KIAA0319L, LETM2, GNS, DENND1A, TNFRSF21, CHST1, IMMP2L, MYO1D, CLDN5, ZBTB5, CLDN14, MOSPD3, EIPR1, C19orf33, MED17, B3GALT4, LZTFL1, TRIR, E2F2, PIAS3, BICD2, TM4SF18, DPP8, SPIDR, UBE4B, ADGRG1, MTURN, CPT1C, PLAG1, EIF3F, LATS2, ADAMTSL1, CRCP, PARP3, RNASE1, VAC14, FAM89A, LRMDA, MT1X, PLSCR4, HLA-DPA1, NCOA3, DGLUCY, VEZF1, TGFBR2, CYB561, ARHGEF6, ADA2, THBD, DNPH1, FBXL2, TMEM140, BABAM2, PURA, OSBPL5, TUSC3, MTHFR, POFUT1, GSDME, ANKRD28, METTL9, MS4A6A, P4HA3, POLR2I, RAB13, ZNF207, FBXL20, BTN3A1, BIVM, FABP5, IRAK1, ROCK2, B3GALNT1, GMFG, HARS2, CTSK, LPGAT1, RAVER2, NSFL1C, TRAK1, S100A10, C17orf58, FBXL7, NAT9, COX7B, TVP23B, TMEM14A, MIGA1, BTG1, GPR37, EXD2, ARHGAP28, ANXA6, RPS6KA2, GSTK1, IL3RA

Column: srep35815-s3.xls-miR-20a-5p_Summary-VI_Predicted_targets_both_repressed_1_5-fold_by_miRNA_over-expression_in_HUVECs_and_differentially_expressed_in_PMBCs
Caption: Supplementary Excel File 2 (Dataset 2)
Genes (89): MGAT4A, PON2, TMEM127, CCNG2, FAM89A, ZNF207, COMMD6, ZBTB4, SNTB2, STX6, FOXJ3, TIPE1, SLC2A3, C6orf120, ANKRD28, AKAP11, B4GALT5, GBP2, ARID4B, CMPK1, EIF3F, RAB22A, RNH1, NAB1, RPS6KA2, KLHL24, ATMIN, ABLIM1, LMO4, SUSD1, RASSF2, DENND11, TRAK1, IFNAR2, BNIP3L, MTHFR, WNK1, BID, PTPN4, MKRN1, PAF1, HABP4, MKNK2, UBE3C, AKAP13, ADARB1, NIN, TANK, DPP4, LCOR, OCRL, CYB561D1, ANTXR2, MEGF9, DPYSL2, TBC1D9, CALML4, PHKB, RPS29, PLEKHO2, RAB11FIP5, GET1, NBEAL2, USP46, SNX11, ARHGEF3, DUSP8, MRI1, RNASEL, RALGAPA1, HBP1, FBXL3, CCDC25, NCOA7, UBR5, PNKD, POFUT1, BNIP2, BMPR2, TSC22D3, HLA-DPA1, MTMR3, ANKRA2, ARL1, XRN1, HPS5, BTBD3, PLAGL2, TMOD2

Column: srep35815-s3.xls-miR-20a-5p_Summary-VII_Predicted_targets_repressed_1_5-fold_by_miRNA_over-expression_in_HUVECs_differentially_expressed_in_PMBCs_and_within_IPA_gene_set
Caption: Supplementary Excel File 2 (Dataset 2)
Genes (28): PHKB, GBP2, LMO4, WNK1, DENND11, DPYSL2, TANK, TSC22D3, RALGAPA1, BID, BNIP3L, HLA-DPA1, ADARB1, AKAP13, ABLIM1, DPP4, TMEM127, BMPR2, MTHFR, TBC1D9, IFNAR2, OCRL, BNIP2, RNASEL, SLC2A3, ATMIN, CALML4, ZNF207

Column: srep35815-s3.xls-miR-30c-5p_Summary-III_Predicted_targets_differentially-expressed_in_PMBCs
Caption: Supplementary Excel File 2 (Dataset 2)
Genes (666): ATRX, ACACA, COG6, EEIG2, TECPR1, KLHL5, TOGARAM1, SLC35A3, ALG9, PPP1R12A, SPCS3, TMOD2, CMTM7, CLN8, USO1, RSL24D1, UBR2, CILK1, PHF3, OCRL, DOCK10, GTF2E2, RETSAT, SPAST, WWP1, GNAI3, NPM3, TMCO1, NUP54, KIF1B, RGS10, TSC1, SLC30A7, PIGA, RNF103, PGAM4, RTL5, TC2N, SEC62, SECISBP2L, PPP3R1, FNDC3A, TBC1D9, VAT1, PABIR2, ORMDL1, SYNCRIP, LILRB2, NMD3, SNX16, MED6, CHD9, ABHD2, ZCRB1, GSPT1, FOXP1, MATR3, PSMD14, PDCD10, YPEL5, KBTBD7, WASHC4, LRRC58, GK5, CAMK2N1, DCP2, HDAC4, DPYSL2, IDS, FBXL5, SNN, STIM2, PARP15, PGM1, DIPK2A, SUCLG2, MRPL32, IBTK, WDR41, AP1S2, MAP3K1, MBOAT1, ANKRD28, APTX, SLC71A2, PRKCB, CCNG2, UTP23, ATP8B4, PNKD, KIF21B, NIPA1, CPVL, TIA1, PITPNA, EIF5A2, MSI2, ANKRA2, SH2D1B, EXOC4, CPEB3, SPOPL, ATL3, ATP11C, NUFIP2, KLF11, MYO5A, KPNA5, LYPLAL1, TARS3, SACS, TOMM20, CCDC50, CASP3, IQCK, LPP, SNX1, USP9X, TRIM38, SLC4A7, PTBP2, NT5E, CAVIN2, SURF4, CPD, NCK2, FAF2, MFHAS1, NHLRC2, CHCHD5, TMED5, TTC27, SERINC3, ATAD1, SPATA13, DSTN, SHPRH, SPG11, TICAM1, VPS41, ATP6V0A2, STAM, SNX10, PHAX, USP46, ZFHX3, SAAL1, LACTB, SLC35H1, C8orf76, GCLC, CHST2, SLC30A5, VNN2, EPC1, CYP4V2, MBNL2, TUBB1, CRLF3, ZC3HAV1, SLC38A2, STX7, PPP2CA, C5orf15, CYBB, UBE3A, SLC35A5, BTF3L4, MAFG, RPL34, EPDR1, TNFSF4, RASGRP3, UFM1, BRD3, SAR1B, PPFIA1, RLIG1, IKBIP, DHX40, NAE1, SH3KBP1, RIC8B, KLHL20, AMMECR1, BRD7, NEK1, MBNL3, ZYG11B, PHETA1, EIF3F, UPRT, STK39, SEC31A, THAP12, FAHD1, EPB41, PLEKHO2, RBM12B, CUL5, SNAPC3, NBPF20, FBXO28, ARHGAP21, ZNF207, PTPN4, LARP1B, VEZT, DIP2A, MIGA2, EBAG9, ZNF318, CPOX, SLC44A1, GOLGA8A, PDE5A, NIPSNAP2, UPF2, FYN, WDR75, NUCKS1, CBX5, NIF3L1, NFIC, ZNF507, ERMAP, FEM1C, PTS, CDCA7, PDS5B, PSME4, SLC30A1, RASA1, C9orf72, SLC38A6, QSOX2, PRKAA1, CSNK1G1, UHMK1, TMEM167B, G3BP2, PNPLA8, FCHSD2, ZFAND6, CPNE3, BAZ1A, NCALD, MAN2A1, SPEN, UBA6, EBF1, EDEM3, UBE2D3, FBXO34, TBPL1, PRICKLE4, STT3A, EEF1A1, PIGN, TEX2, ERO1A, DHX15, ETF1, CPNE8, RALGPS1, SNX27, RAB4B, ARL8B, SUPT3H, FBXO32, ANKRD13A, DCTN4, VAV3, UBE4A, RBM12, PDGFC, PLEKHB2, PTAR1, SWAP70, ARID5B, ZSWIM6, RNF7, HACD3, EEIG1, DPY19L1, SEPTIN6, NXT2, BCKDHB, SOX4, IFNGR2, AP1B1, RRAS2, E2F3, PSMA1, UBE3C, OSBPL8, SS18, ENPP4, SNX29, NECAP1, TOX, MTMR9, AFF3, CDK6, DNAJC15, EML4, ZDHHC11, PREPL, HSPA5, USP48, CAT, NFAT5, ZNF644, WDFY1, ATP11B, EGLN2, CAPZA1, RPS6KA2, GTPBP4, TM7SF3, SSBP2, CDC7, TRAM1, AP3B1, AKAP13, HIPK2, AKIRIN1, DIP2B, TRIM33, KBTBD2, SF3B1, H6PD, XRN1, KCTD9, LIMS1, HIF1A, EPS15, TNPO1, TENT2, SCYL2, LRRFIP2, POMP, HBP1, RNF19A, SLFN5, VKORC1L1, SCYL3, KPNA4, COG2, PPM1B, XPR1, LANCL1, ELOF1, NCOA7, BMP2K, BMPR2, FHIP2A, FSAF1, SMC2, PTPRC, FAU, TRAF3IP2, GFM1, IFNAR2, ZMPSTE24, DOCK7, MFN1, KATNAL1, TUBGCP5, CERT1, INSIG1, MS4A7, MAT2B, USP6NL, KLHL2, FAM13A, CYRIA, TACC1, NCOA6, WASL, RAD23B, AK3, TCF12, AGPS, MIS12, PMPCB, ELOVL5, SRPK2, FKBP1A, RPA1, STK35, RAB2A, SLMAP, ATP2B1, RAPGEF2, PLEK, HCFC2, ATG5, NOTCH2, UBXN11, ARPC5, GNAI2, AFTPH, NSMAF, TPRKB, ITGA4, TBC1D10B, FOXJ3, TFRC, METAP2, LZTFL1, YOD1, CAMK2G, CALML4, EFR3A, MSH6, REEP5, MTSS1, ARPP19, RFX7, RHBDD2, JMJD1C, DPH5, SMARCD2, NCOR2, DNAJB9, TAF4, EIF3L, DIAPH2, GOLT1B, VCL, DENND4C, ZNF680, DAPP1, PTEN, DCUN1D1, VPS54, PLAGL2, MEGF9, RAB10, ZSCAN29, HMBS, BMI1, MBNL1, CLTC, SLC36A4, ST8SIA4, PCNX1, EAF1, SDAD1, JOSD1, KYAT3, PDSS2, INTS6, TENT5C, FBXW7, LCOR, SENP7, TSPAN33, PON2, DENND11, ZRANB2, PPP3CA, NAB1, COBLL1, AASDHPPT, ADO, CARS1, HNRNPA2B1, ZNF831, TGFBR3, IFT57, RHOB, RAP1B, GNG10, MTMR10, ANTXR2, ARL6IP5, AIDA, SP4, RANBP10, CHM, INTS2, VTA1, ITGB1, DCUN1D4, CD99, OXR1, CKAP2, ASAP1, PPP1CB, TMEM170B, RGS2, TGFBRAP1, STAU1, BIRC6, ARID4B, SNTB2, RAB22A, PIK3CD, ZNF585A, NSUN3, PTMA, CISD1, IDE, RPRD2, GMEB1, OSBPL11, ADARB1, CYCS, C19orf12, SIGMAR1, SPAG9, TIFA, DYRK2, ZNF75A, IFRD2, TLE1, PTK2, STAG1, TRIAP1, TMEM97, MEX3C, RAB2B, KGD4, ZFAND5, NETO2, HABP4, MAML1, ZNF827, ZFP36L1, TOPBP1, USP15, TOR1B, TRIM9, CCPG1, CELSR3, VPS37A, BID, COMMD2, ZNF621, MOV10, SEL1L3, KLF13, TBCE, ARK2N, AGGF1, RRN3, TMEM170A, VPS13C, MED23, SNIP1, HNRNPC, GPBP1L1, G3BP1, ANKRD17, CLCN3, SLAIN1, KIF5C, MED14, TANK, MTR, PAQR3, LSM3, MLLT10, CHMP2B, BTBD7, FOXN2, B4GALT5, OTUD1, VCF1, GCNT2, FNDC3B, SNRPF, ACTR1A, SELENOT, MGAT2, DYNLT3, RBM15, APPBP2, FUT4, CEP78, MMGT1, SKP2, INPP4A, PPP1CC, TFDP1, FBXL3, VCPIP1, GALC, LDLR, CNOT7, PREP, BLTP3A, DAZAP1, DDHD2, NDUFA11, ZFAND1, BRWD1, WHAMM, RECK, YWHAQ, BPNT2, MFSD6, SEPTIN7, SPRED1, YY1, RNF157, SUB1, CCDC90B, DDX46, ATG4A, ATXN1, TM9SF3, RUFY3, NUDCD3, RMI1, AZIN1, BCL6, RAB7A, RNGTT, ACTR6, STAMBPL1, NAP1L5, PDCL, NDEL1, GPD1L, RAP2C, CTRL, FAM8A1, MAP4K5, NRBP1, BTN2A1, BRIX1, SLC71A1, MRI1, CCDC6, SNTB1, SIRT1, UBN2, EEPD1, MAPK6, GNA13, PELO, DHRS4L2, USP37, PAM, SYPL1, PTPN12, RAB11A, SMARCA5, OTUD6B, UBE2J1, UQCRB, CEP15, DMTF1, MALT1, RPS6KB1, GMFB, C4orf33, BNIP3L, NR3C1, UBR5, ACVR1, TMEM14C, MTMR6

Column: srep35815-s3.xls-miR-30c-5p_Summary-IV_Predicted_targets_within_IPA_genes_sets_and_differentially-expressed_in_PBMCs
Caption: Supplementary Excel File 2 (Dataset 2)
Genes (150): FKBP1A, UQCRB, STAU1, SLFN5, TFRC, ATXN1, PTEN, ARL8B, ACTR6, BNIP3L, MGAT2, GNAI2, PREP, CHM, CYRIA, TOPBP1, AKAP13, NR3C1, SEC62, FAF2, TRAM1, OCRL, SNTB1, USP15, DENND11, SCYL2, SERINC3, FBXL5, G3BP2, SNN, GMFB, TMED5, DPYSL2, SIGMAR1, RAD23B, PPP3CA, NOTCH2, BTBD7, TNFSF4, KLF13, CASP3, TGFBRAP1, TBC1D9, PTMA, YY1, FBXO32, TGFBR3, HSPA5, DMTF1, ZNF827, PTPRC, USP48, TUBB1, PIGA, EPB41, CPVL, BRWD1, BMPR2, PDE5A, SIRT1, NETO2, CPD, RAB2A, UBE2D3, C9orf72, FYN, APTX, HIF1A, EEF1A1, ADARB1, RGS2, ACVR1, CAT, EGLN2, NFAT5, BMI1, SSBP2, AFF3, TSPAN33, TANK, CDC7, DNAJB9, PIK3CD, BCL6, GNAI3, IDS, LDLR, RECK, PDGFC, TLE1, ZFHX3, PRKCB, BAZ1A, HDAC4, LARP1B, BTN2A1, TSC1, CCDC50, ITGA4, ST8SIA4, CALML4, TACC1, TICAM1, CAVIN2, ASAP1, TMEM97, TRAF3IP2, AFTPH, PIGN, STK39, CDK6, BID, MFHAS1, RBM12B, MAML1, PITPNA, MAN2A1, IFNGR2, MTR, CMTM7, MS4A7, VAV3, NT5E, RUFY3, MAFG, GMEB1, MALT1, ATL3, UBE3A, OSBPL11, RRN3, PPP3R1, PPFIA1, FAU, VCL, ZNF207, FNDC3B, SYNCRIP, CYBB, SPRED1, IDE, ATG5, RASGRP3, PPP2CA, KIF1B, VNN2, IFNAR2, TIA1, RAB10, ATP11C

Column: srep35815-s3.xls-miR-30c-5p_Summary-V_Genes_significantly_repressed_1_5-fold_by_miRNA_over-expression_in_HUVECs
Caption: Supplementary Excel File 2 (Dataset 2)
Genes (707): TSPAN18, SERF1B, WFS1, TRIM23, CCL15, GOLGA1, SNCAIP, INTS1, MZT2A, USP34, ADCK2, NAP1L4, CPQ, BAG6, FLII, TIMP2, LTBR, ECHS1, EPHX4, CNBP, SOX18, TIPE1, DENND4B, FASTKD3, NCKAP5L, CTDSP2, RNF41, TRIM37, NUDT18, SERGEF, PHF20, METTL22, STAT6, NES, SMAP1, CYRIA, CINP, RNF10, GIGYF2, SELENON, COL4A2, IGFBP4, BTG2, ADAM10, CCL14, ENDOG, MRPS18B, UBXN2B, ANGEL1, RIOK3, C19orf12, MAP4K4, TOE1, CCM2L, PRADC1, FABP4, FAM89A, NFKBIB, LIMCH1, RGS10, EIF4G1, RBM10, ZNF426, ANO10, CCDC97, CNPPD1, STIM1, ID3, ESYT2, DAXX, SNRNP70, RAB28, BSG, CXCL1, LRFN3, PGD, IRAK1BP1, PINK1, CRIP2, TSPAN12, FDX2, OAZ2, NADK, NTHL1, GATD1, MATN3, ERC1, DHPS, FHIP1B, ADAMTS9, SPIDR, SEMA3E, B3GALT4, KLC1, WIPF1, PHLDA1, VASH1, C2CD4B, NHP2, SPAST, NNMT, CSGALNACT1, PLAC8, PLPP1, CD59, CLN3, TBC1D20, PIEZO2, EXO1, RAC1, UNC45A, GIT1, MBD6, COG3, SELENOW, ATOSA, CYB561, FLVCR2, CHST1, CRYL1, MBOAT7, TTYH3, DEGS1, FAM20C, VPS4A, JMJD4, CHTF8, KLRG1, MYO9B, GASK1B, FNTA, SAPCD2, CTNNBIP1, PLEKHG1, RPS6KA2, FBXL15, SESN1, LYRM2, TCEAL8, MAN1A1, BIN1, KXD1, CHD8, CARS2, BZW1, SBF1, RPL9, AXIN1, GAR1, WDR74, UBE2M, BEX1, TP53INP2, SLC25A26, PPP1R16B, TMEM163, PHKB, ELOVL1, BAP1, GNB2, KIF1C, BCR, PCNX3, PCDH12, TNFSF12, ALDH1A1, PTGR3, PPP2R2A, SLC71A1, MRPS21, ZNF626, UNKL, TARS2, PHF19, CDKN2B, RPL32, MANSC1, GNAI2, CHMP2B, HAX1, GANAB, FASTKD4, INTS15, ATP6V1B2, XRCC6, CDC42EP4, GNPDA1, P3H4, CARD10, ZNF444, EHBP1L1, SETD1A, MYCN, LCMT1, CBY1, TRMT112, PLCG2, THOC5, RAB13, HSDL1, MARF1, KIAA0040, ZSCAN31, TAF9B, GRB2, PSMA1, MAPK3, LLGL1, ORC6, MEX3B, MIF, TMEM204, PDE7B, CCNY, MIDEAS, CD99, GLS, SFSWAP, VAT1, BTG1, BTF3, SLC35C1, DNAJB4, SPNS2, MRPS33, PLPP4, SDF4, IFT46, MARCHF5, ITGB1, CIRBP, RNASEH1, PAK4, VIRMA, KIT, COLEC12, RNF167, NR5A2, DYNC2I2, ACVRL1, S100A13, TIA1, EZH2, SEC22C, SNX12, GIMAP7, ZBTB16, KAT2A, ABLIM1, EEF1B2, TNC, VAMP3, FAM234A, CPA3, RALGDS, KLF13, POLD2, DDX47, GCAT, SIVA1, INF2, FBXL7, GAS6, SMPD1, RAB15, PDRG1, PPP1R7, WDR35, LAMA3, AVL9, ST6GAL1, NIPSNAP1, TMEM69, FYN, BMERB1, MLEC, PGAP6, RALY, ATP6V0B, TP53INP1, ITPK1, MBD3, CTDSP1, RGL2, FRMD4B, HOXB8, SERF2, C1orf122, TGFB1I1, RPA1, TUSC3, MICAL1, WDR83OS, GLDC, NRROS, GAK, TNFRSF10D, EFNB1, METTL26, FILIP1, RASSF2, DCUN1D3, ARHGAP28, HSPD1, TLE5, DLST, ADGRF5, VPS72, ANTKMT, COL12A1, SLC12A9, TVP23B, SMN1, PRXL2A, APH1A, MAP3K11, CUL9, HES2, ARSD, RABGAP1, PLAC9, EPS8L1, SLC7A6OS, MVB12A, AP3S1, SRM, CHST15, PTGFRN, TNPO3, C11orf68, ADAM19, PGK1, CLEC1A, LRRC8D, ACAP2, IL6, PLEKHO2, CHCHD7, FAM177A1, LYVE1, TNFRSF25, NAGA, SPG7, TANK, SURF4, BCL7C, RPS7, SDHC, GPI, SDCBP, RABAC1, TNIP1, GNG10, TMCC3, MARCHF2, AKNA, PRRG1, B4GALT7, NME4, NT5DC2, C1QTNF5, ADSS2, TP53I3, LRSAM1, COX6B1, NFKBIZ, BNIP3L, ZDHHC3, PLAUR, ISOC2, RER1, BECN1, ZNF627, NUDT14, SLC22A23, ANGPT2, SEMA6C, CBLB, LYN, AKIRIN1, KCTD12, PIM3, LRMDA, WDR13, GRAMD1A, KLF12, PALD1, DENND5B, NDUFV3, YPEL2, PAFAH2, BLOC1S6, EDF1, DEAF1, CUL4B, KDELR1, FAAP20, SLC7A7, ZBED1, KLHDC8B, AGAP3, APP, HIF1A, C1orf115, GPX4, RALB, RBBP5, ACOX3, AVEN, LPAR6, PRKAG2, TRAPPC14, BLOC1S1, EDEM1, APEX1, POLRMT, NUDT22, SCARA3, DEXI, LGALS1, PRDX5, UPRT, INKA1, GNPTAB, RETREG2, PPP1R18, HDDC3, NANS, PHF10, UGGT1, OSBPL9, PLEKHB2, ATF4, SLF2, SEC14L1, ITPKB, MTUS1, LMAN2, USP46, NICOL1, AR, MBNL1, KIF3B, TOR3A, NME1-NME2, FIS1, LSM4, GAB2, SULT1A3, PRMT2, NMB, CXCR4, BRD7, AGO2, SS18, DDB2, PHPT1, SSBP4, MARCKSL1, SYBU, DIXDC1, GNG11, RBM3, FTL, KITLG, PDGFD, F2R, BID, AP2M1, PPP1R14B, DPY19L1, GRN, PQBP1, EFNA4, EXOSC1, NEDD1, CIAO2B, ERGIC1, OGFOD3, DEPP1, EEF1A1, SLC52A2, RAB5B, CHRNA1, NADSYN1, PHYKPL, SPRY1, CXCL6, RHBDD2, DENND11, SLC27A3, MKNK2, TUBGCP2, IGFBP2, GDF15, PXN, CNTNAP3, INPPL1, CORO1B, LRRC40, CUBN, LRRC17, HERPUD1, TBC1D2B, ALG14, NELFB, SMARCB1, GPX1, OTUD4, RPS14, POMT1, RPL13A, BNIP1, PTPRM, ZNF275, MRPL54, VAMP5, SERF1A, CASP6, DMAC2L, LSM7, TMEM250, HSD17B2, PMVK, RPGR, WDR7, RBM4, CCM2, ABCA6, U2AF1, BMP2, PCYOX1, ABCC10, ZNF395, RUVBL1, SMIM11, BEND7, BPHL, ZNHIT3, SPTLC1, MRPS7, MIF4GD, ANKRA2, FGD5, MGST1, MAN1B1, ITSN1, EIF5, LDLRAD3, ZNF581, AP3D1, GIT2, KCTD20, NBL1, PNKD, JAG2, GNL3, RPS9, PPP1R12C, PKIG, COG4, EIF4EBP1, PYCARD, LHX6, PRKACB, LRRC32, SNX17, CXXC5, MRPL41, POLR1E, COX7A1, TSPAN17, ARMCX6, NAAA, SERPINE1, GUK1, DDAH2, AAMDC, USP5, TMEM120A, CHCHD6, CAPN1, CTSZ, DBNDD1, TBCE, PRDM10, FEZ1, CALCRL, IPO4, FGFRL1, ELMOD1, GALNT4, MEPCE, ARL6IP4, APRT, FHL1, TTC5, RHOC, ZFAND6, C1orf198, FAM217B, ZNF580, ARMCX3, CARS1, EML1, RRM2B, GART, RPS3, PLXNB2, HOXB4, D2HGDH, AGPAT5, PPP1R8, TMEM101, CLK1, CCDC167, UBA1, ZNF32, CRK, ZDHHC16, CLDN5, CTSC, USP14, EVI5L, DBNL, PHACTR2, PXDN, ATP2C1, UBXN6, IDH1, CABIN1, ITGB5, CDC42EP5, PIP4K2A, SLC4A11, GDPD5, MAD2L2, ATP5MC2, RPSA, GALNT2, MEGF6, MRAP2, ACKR3, NAXE, PPP3CA, ARF5, SULF2, ADA2, PTRH1, SERPINB8, CCZ1B, TSPO, SLC35H1, CYB561A3, NRBP1, MLST8, APLP2, ARFGEF3, MAPK12, PCGF2, VPS26B, WDR82, TMPO, MTCL2, VPS18, ARHGEF6, TMED9, TBC1D10B, TACC2, PGF, LMOD3, SH3D19, RAB5C, NAGPA, ANAPC15, RFC1, CLIP2, CD109, ARL4A, RPL12, B3GALT6, MRPS27, TMEM132A, BCAP31, CCDC178, GMEB1, NFE2L1, STX4, ELMO1, HAGH, MFAP2, EXOC3, AKAP13, ELK1, CGNL1, TADA3, GCLM, NIN, FAM89B, TRADD, PCBD1, EXOSC10, GJA4, YWHAB, MIMS2, PLTP, ZNF324

Column: srep35815-s3.xls-miR-30c-5p_Summary-VI_Predicted_targets_both_repressed_1_5-fold_by_miRNA_over-expression_in_HUVECs_and_differentially_expressed_in_PMBCs
Caption: Supplementary Excel File 2 (Dataset 2)
Genes (45): CARS1, SPAST, C19orf12, SURF4, SS18, ITGB1, MARCHF5, PLEKHB2, GMEB1, PPP3CA, USP46, TIA1, MBNL1, SLC35H1, BNIP3L, ZFAND6, DPY19L1, GNAI2, CHMP2B, KLF13, HIF1A, TANK, RPS6KA2, FYN, TBC1D10B, VAT1, PSMA1, DENND11, BID, PLEKHO2, CD99, NRBP1, ANKRA2, RGS10, TBCE, UPRT, RHBDD2, AKIRIN1, RPA1, AKAP13, EEF1A1, SLC71A1, GNG10, CYRIA, PNKD

Column: srep35815-s3.xls-miR-30c-5p_Summary-VII_Predicted_targets_repressed_1_5-fold_by_miRNA_over-expression_in_HUVECs_differentially_expressed_in_PMBCs_and_within_IPA_gene_set
Caption: Supplementary Excel File 2 (Dataset 2)
Genes (14): HIF1A, AKAP13, PPP3CA, BID, GNAI2, CYRIA, TIA1, EEF1A1, TANK, BNIP3L, KLF13, DENND11, FYN, GMEB1
